Gene lists read by software from the paper's tables and supplementary files (Rummagene). Names were converted to human gene symbols, whatever the organism studied; row order is not kept.

Genes (17): AMIGO2, ARID5B, CD226, CDK6, CST7, DENND1B, DLC1, EIF2AK2, EPS8, FBXO38, FKBP5, HPGD, IFI44, LY6E, MSR1, PPARG, UTY
Column: cas0106-0672-sd7.xlsx-Table_S4-Supporting_Table_S4_RTD-PCR_analysis_of_genes_whose_expression_was_up-regulated_by_microarray_analysis_in_peripheral_blood_cells_of_PDAC_patients
Caption: were indeed upregulated, including the adhesion-related gene CD226 and the cell cycle-related gene CDK6 (**Table S4**)

Genes (17): BAX, CDCA2, CDCA8, EIF2AK2, FAS, GMNN, KNL1, LPP, MUC1, PAK2, PML, PPARG, PRDM1, PTTG1, SAR1A, SLA, TK1
Column: cas0106-0672-sd7.xlsx-Table_S4-Unnamed_5
Caption: were indeed upregulated, including the adhesion-related gene CD226 and the cell cycle-related gene CDK6 (**Table S4**)

Genes (24): AMIGO2, ARID5B, CDK6, CLU, DDX3Y, DENND1B, DLC1, EIF2AK2, EPS8, EPSTI1, FAM20A, FBXO38, FKBP5, HPGD, IFI44, LRP12, MSR1, MT2A, P2RY1, PRDM1, RPS4Y1, RPS4Y2, UTY, VWCE
Column: cas0106-0672.pdf-7-Unnamed_1

Genes (25): BAMBI, BEX1, BEX3, BTG3, C2, CABLES1, CD226, CHAF1B, CST7, FKBP11, FOXC1, HDGFL3, LY6E, MAF, OASL, PCSK6, PDK4, PIM1, PLAC8, PNMA1, PPARG, REST, TFDP2, TNIK, ZFY
Column: cas0106-0672.pdf-8-Unnamed_1

Genes (25): ACTR2, ALCAM, BATF, CCNK, CDCA8, CENPN, CPT1A, DDB2, DDX3Y, DNAJC3, FZR1, HDGFL3, HERC5, HMGB2, HPGD, MT1H, MT1M, MT1X, MUC1, PCLAF, POMP, REEP3, RNF11, TK1, UBE2C
Column: cas0106-0672.pdf-10-Unnamed_1

Genes (8): BIRC5, CDCA2, FAS, FKBP5, HERPUD1, LPGAT1, PDCD1, RPS4Y2
Column: cas0106-0672.pdf-11-Unnamed_1

Paper: PMC4471781
